Paper: PMC5476275
Gene lists read by software from the paper's tables and supplementary files (Rummagene). Names were converted to human gene symbols, whatever the organism studied; row order is not kept.

Column: pone.0179655.s004.docx-0-Cytokine
Caption: PCAs done on the HA patient data (eigenvectors = 0.39 and 0.40; Fig 2; S2–**S4**)  PCA results for Th1/Th2 cytokines, HA patients.Summary of the PCA analysis based on concentrations of the Th1/Th2 cytokines measured in the HA patients (n = 41). Values are the eigenvectors for each cytokine on the retained component scores. Proportions of the variation in the cytokine data explained by the component scores are also indicated.(DOCX)  Click here for additional data file
Genes (6): IL10 IL13 IL2 IL4 IL5 IL6
